Gene lists read by software from the paper's tables and supplementary files (Rummagene). Names were converted to human gene symbols, whatever the organism studied; row order is not kept.

Genes (161): STX11, TCIM, SCN11A, TNFRSF10B, MERTK, STON1, BCL3, AWAT2, BCAS1, MPL, NCF2, NXF3, PDK4, CD84, GIMAP8, GPRC5A, LRG1, PUS3, FOSL2, MCOLN2, CEP41, PTK6, TYMS, NOS2, TAGLN, EXPH5, FAM187B, PCDHB11, BARD1, TMEM39A, SMCO3, NDE1, CHRNA1, SYCP3, SVOPL, ZAR1L, CRH, TLR7, SERPINB8, CSRP3, CTXND1, SPMIP2, GRHL3, FNDC8, MYH1, GGT5, ABHD15, PCDHB1, SLC43A1, IL1R1, TIFA, POU2F3, BIRC3, F2RL1, CD80, TCF23, HSD17B14, KLHL10, H2AC20, CPA5, TEX11, OLR1, FBXL8, PLA2G3, CEBPD, PDE5A, ADGRG3, GALR1, SPON2, CYP2R1, CEACAM18, MFRP, PAPPA, TMEM82, TMEM190, NCF1, CR2, ST6GALNAC2, KCNG4, KLRG2, CDC25C, SLC5A7, IQCH, HEG1, CLDND2, SH2D4A, EMILIN2, ADGRE1, FHL5, CCL2, SLC10A4, ETV5, LCTL, PAQR8, PDE1C, PLEKHF1, OSMR, LCT, TMCO2, MROH2A, FAM110C, IGSF5, MAP3K6, TRIM16, PSMB11, SERTM2, EDARADD, ZBTB16, TRPV4, DRD3, EGR3, SMC1B, WFIKKN2, GPR3, IL7, C1RL, FCRL1, TSGA10IP, IL23R, DNASE1L2, FAM107A, SEMA3E, CKM, EPYC, TFAP2B, FAM237B, UPK3BL1, IRAK4, TMEM210, PIGF, ANKRD29, SGCZ, PROK1, TMEM252, CPT1B, SGK1, FMO2, SPIDR, CHMP4C, KIF23, TTC32, TIMP1, INSL6, RASEF, PNLIP, GCHFR, EMP1, LMAN1L, SPMIP11, FIBIN, B3GNT6, RBM47, AHNAK, PRIMA1, HSD17B2, MID1, ADRA1D, SMIM22, PMAIP1, DUSP4, TOMM6
Column: mmc4.xlsx-A_Up_genes-Supplementary_Table_S3_Differentially_expressed_genes_identified_by_mRNA-seq_in_Dnajc27-WT_versus_Dnajc27-KO_mice

Genes (1178): NPHP3, SLC35D3, PPM1G, B3GALT4, MPP1, NPVF, CTTN, ASXL1, NECAB3, THSD7B, SHISAL2A, TLE2, LSM14B, CNIH3, PORCN, ACCSL, MBOAT7, ADSS2, MYMK, SPAG16, AK8, LMO2, TNFRSF8, DNAH12, ZDHHC4, RESP18, PRRG4, JPT1, NKX2-4, SLC66A2, MMP9, GPX3, CPXM1, KCNK4, TUBG2, HHEX, IGSF1, PSME1, GP5, TMEM145, CORO7, RBM24, HTR3B, SEMA4A, MAPK13, KRT78, TCERG1, HACL2, R3HCC1, WDR6, KCNH4, ALG5, FLT4, CHD4, BCAS2, ITGA11, CAMSAP3, PDE9A, IFFO2, MAP2K5, CFAP20, HAP1, PSMB9, CD2, FOXL2, CCNQ, NRBP2, PAPSS1, EPCIP, HS3ST4, CFAP410, SLC15A5, ARL10, NGB, RTBDN, C8B, MMADHC, MESD, ESYT3, ARMCX5, MAP2K1, RND1, ARHGEF15, CTF1, CRB2, NR6A1, DLL3, RSPH4A, NELL2, GIMAP4, NDN, ACTRT3, SCAP, SPAG1, PDGFRB, ATP1A1, LRRC8D, PARP16, ARMC3, VANGL2, MYCN, OPALIN, LARP7, RDH11, CWF19L1, ANAPC7, CCDC102A, MOAP1, NDUFS4, HMX3, GDF6, SULF1, ARMCX6, PRR12, CABCOCO1, NKX2-2, ABCG1, VARS1, NOL3, TMEM121B, RTP2, CD4, CLIC1, EEF1A1, MCCC2, LMNB1, LRTM2, CMBL, PLA2G4E, IFT38, CATIP, PIAS3, CCDC81, CRABP1, CHLSN, NFS1, TFEB, PCCB, RABL3, BIN3, GID8, USP5, FXYD6, WDPCP, AP3M2, FGD3, UPK2, HSPB6, MT-CO3, BBC3, PCBP3, IFFO1, CELSR1, PRR3, NFIC, GBP4, HCST, SP5, EFCAB8, UBE2R2, DRC2, NFATC2, CDK5R1, PRDM13, RASAL1, NCAPD2, MYO3B, ALDH4A1, LGALS9, ECRG4, SND1, PAOX, DNAAF3, FOXP4, SUMO3, TRIB3, PRSS57, PCDHGC4, BST2, WDR33, BUD13, ADAM12, GATD1, ATP8B2, ELMO3, RCOR2, PIMREG, XRCC4, NACAD, ISM1, ACBD6, TEPSIN, CCL17, PKP3, ELAPOR1, CXXC1, NSG2, GLI1, DDIT4L, GINS3, PTPRH, NPHP1, NLRC5, IL7R, ZCCHC12, FHOD3, FZD9, IKZF4, FKRP, EID2B, RFX2, LGALS3, VWCE, SPRN, PRR36, PRUNE1, HPGD, GCK, ZFP36L1, IGSF9, TSPYL2, ZNF414, PCDHA9, RRS1, S100A6, FAM76A, RNF145, EPSTI1, NPAS4, COMMD9, ABHD16A, SLC7A5, NLGN2, S1PR3, H2BC11, SLC19A1, HDAC1, CD276, GLIPR1, ACP7, SLC1A4, AAAS, WDR46, BAIAP2L2, LAP3, LRRC27, PMCH, PTGIR, AKAP1, CLEC3B, TSPAN4, GALK2, PCED1B, LRP3, CMTR1, RHOV, KLHDC7B, ABCC8, MSTO1, NR5A2, PWWP3A, RNF167, CPNE6, HIRA, ATP6V0A1, TLR6, HK2, NMRK1, CALCA, WBP11, SLC13A1, CATSPER3, NOTUM, MRI1, ASIC3, MYL4, RNASE6, COL6A6, LDLRAD2, MTSS1, NLRX1, ODAD3, TTLL13, B4GAT1, TOX3, PLPPR3, SEZ6, TMEM219, SPINT2, TRIM27, FBXO16, NANOS2, SCG5, PTGER2, BRAT1, RSAD1, GSC, NR1D1, SPATA7, ZAP70, LRRC47, SNRPB, HJV, DOC2B, TBX21, INKA1, DUSP28, SORD, LRPAP1, COX18, RCC1, DCAF4, LMO7, TOX2, FBLN7, OTX1, PLSCR3, COIL, CFAP61, CACNA2D4, CLEC7A, CIMIP6, NAAA, KDM2B, ARMCX2, KEAP1, ERCC4, DCAF15, RAC2, CCDC192, DFFB, GPR15, HYPK, TMEM86A, MUSK, PDLIM2, GSDMD, TBCD, RTP4, VWDE, QPRT, ITGB1BP2, SLC16A13, MBD6, DAPP1, ITGAX, OPN5, DNAJC27, EML2, POP4, GPR15LG, SLC25A38, FZD5, PHYH, IHH, MAP4K1, MRFAP1, HRK, ACTR8, FBXO36, CORO1C, TGFBR3L, DNAAF5, LRRN2, EIF3L, VILL, ARFGAP1, OTOP3, PLXDC1, FPGS, PLEKHO2, COL6A3, ATP13A1, DCAF12L2, GBP3, NUCB2, ISL1, IL1R2, HNRNPDL, IAH1, PKP1, MOB3C, FMNL3, ZCCHC18, FGD2, TBX3, SLC41A3, HMX2, CDA, MRGPRE, PWP1, SCG3, HNRNPA1, TBX2, SYCE1L, SCARF2, CRIP2, ANKRD39, MB, FOXD2, CTDSP1, RGSL1, GNB1L, IRX5, NUDT10, PPOX, CARTPT, FXYD7, TAF8, PHB2, WDR72, CRTC2, RNASEH1, RAB36, ATG16L2, ENO3, BHLHE41, S100A2, CIMAP2, TAPBP, MGST2, PLD6, RNLS, PTCH2, NR5A1, HES1, COL18A1, FZD10, COL23A1, TGFB1, CCDC88C, TPBG, NPL, CDC26, SEZ6L, JARID2, ASB2, IER5, VPS11, PM20D2, SMPDL3B, LY6G5B, MYBL2, PDSS2, ANKRD9, SMYD2, GALNT16, ZFP36, LENG8, IRF2BPL, MARCHF9, FHL2, LRRC17, UFD1, RANBP3, GPX6, CRMP1, HYAL2, ERFL, FOXK1, SUSD4, SIX3, NUDT15, ERICH1, PAM, EID1, TERF2IP, ITGB3, GMPPA, DAW1, RBM17, GJD3, MTHFD1L, EMC1, KIF19, TMEM163, SLFN12, PTPN6, NME5, HTATIP2, OTULIN, CLEC1B, XAB2, PARN, LAMB3, ABHD14B, KCNJ14, LSM8, SOX2, RIGI, NOG, TADA3, XRCC1, IQCB1, ESS2, HAUS1, PTK7, GPR50, CITED4, COQ10A, HTR1D, RCN1, MAGEL2, SDK1, STAT2, GGT1, UBXN8, PRDX4, SOX9, GBP7, PHF21B, AARD, HPS6, TUBGCP2, PAPPA2, CHRD, MAP7D3, HID1, GBP6, PBX4, CKS2, EXO5, CLCN2, RFX8, TBX4, ACR, TMEM158, SCUBE3, RNF32, ACTB, PRDM12, ANKRD66, TMEM198, KRT77, FILIP1, MCAT, SUV39H1, GIMAP1, RXFP2, SLC40A1, KCNJ9, ASTN2, AZIN2, MAGED2, TCTN3, NSUN4, NNT, FGL1, TMEM35A, SHARPIN, SRRD, MC3R, RPS13, TBC1D25, PLCZ1, ARHGEF2, INAVA, SIX6, ADAMTS18, LRRC43, PAK1IP1, PCDHB15, BNIP5, XPA, EIF4B, PRDM1, CHRNB2, OGG1, QPCT, SPOCK2, ROGDI, IRF1, PAX1, ECE1, RUSF1, CFAP263, ASS1, CAPSL, HIC2, ZNF496, PGD, USP43, STC2, ZBTB7C, PGAM5, METTL13, IFNAR2, FAM89A, DNMBP, CCL5, C1QTNF12, TARS3, SF3B4, INMT, B3GNT7, EIF2B3, SYT16, TRARG1, BTBD6, SLC50A1, GZMK, PEX11G, LPAR2, RPP30, UNCX, CEP164, EFNA3, ENTPD2, BRME1, GBP5, NKX2-1, GLYR1, NIPSNAP1, MAPRE3, RSAD2, SPMIP4, GPRASP2, BCL2L12, DENND6B, IFIH1, TJP3, MARCKSL1, FOXQ1, SYT9, PTPRN2, CFAP58, FAM117A, APMAP, MAFB, RUNX2, SLC2A9, RILPL1, LRRC18, ING3, TTI1, TEKT5, RGS12, STAMBPL1, TNFSF15, MICALL2, SAP130, IRX6, WIPI2, RHPN1, MMP14, TSPAN1, RARS2, MCFD2, ADRB1, GHRH, OGFR, MEX3B, TCTA, SUN2, UCHL3, SMPD3, LRRTM1, MAGOH, POU2F2, FAM3A, TRAPPC5, SCMH1, ETNK2, PPCS, CYB5R5, CCDC68, PAXIP1, SALL2, IGFBP5, PSMB8, SRF, SORCS3, ACTA1, RASL12, SLC6A19, PPARGC1B, DHX32, NPTXR, LHFPL1, KCTD4, ANKRD55, BRD2, THNSL2, TACC3, COL2A1, PDYN, COG7, GBP2, IRGM, RARA, TRIM28, PI4K2B, ZSCAN21, PLXNB2, SGSH, TSHR, SOX18, RILPL2, LYRM2, RBM43, TMEM231, CBX8, UAP1L1, TCF24, ARHGAP36, ZDHHC16, ATG14, AGPAT2, TRAF3IP3, UBE2I, EIPR1, C2CD4B, NGEF, DYNLT2B, ETS1, THSD1, MYOM3, FAM216B, TRIP6, MED16, SCPPPQ1, PNMA8B, ANGEL1, RPH3AL, ARHGEF25, CCNO, ITIH3, GFY, DYNC2LI1, ICAM5, P2RY13, GPR183, ASL, DCAF5, APCDD1, CFAP299, NEK6, PDGFB, PRKRIP1, PRICKLE3, ZBTB45, CNGB1, MACO1, QSOX2, CCDC86, LEF1, GAA, GCNT4, DHODH, GINM1, HEBP2, OXGR1, AMIGO3, ZC3H12A, PAK4, GPR12, SLC8A2, PXYLP1, CPSF3, SCGN, TRAPPC12, RGS19, PSMF1, DGAT2, SOX12, PNMA3, CD226, HSD11B1, ALG1, SHPK, SOBP, TMED2, RPL3, SP100, MEOX2, DLX3, VWA3B, ACSL5, TK2, ZFP28, AATF, GNAZ, OTULINL, ANAPC5, KRT18, THOC3, NFYA, SUSD2, FHAD1, KRTCAP3, DBR1, SACK1F, ACTG1, OTP, NOVA2, HSPA2, ARMC10, MEX3A, TKTL2, USP49, CPEB1, NEK10, SCN7A, UPP2, AHCY, RAE1, WNT2B, SLC27A3, PCDHAC1, L3MBTL4, MRPL44, TDRD9, SEMA4C, PKIB, TNFSF10, TAC1, ERF, DDX56, CAPN6, NUMBL, PIK3IP1, SGCG, H3-3B, TRUB2, RWDD3, JTB, PLA2G4D, FBXO5, GAL3ST1, RNF149, FAIM2, PDZRN4, SEPHS2, WNT9A, NFKBIL1, ZPR1, POLR1D, RFESD, MTA2, HHIPL1, ERICH6, MYB, GAMT, HEYL, LOXL4, CYB561A3, HMCN2, GASK1B, LEPROT, PCIF1, CFAP206, HOOK2, DOK4, PHEX, ACCS, AURKA, RBMX, SCTR, NAA40, B2M, SMIM8, FLOT1, NEIL1, TNFRSF13B, TCTN1, SLC1A6, INSM1, DPY19L2, WIF1, KDELR2, ASB14, PCID2, PRR7, CPXM2, MBNL3, EIF4EBP3, ADISSP, UBA7, BORCS5, SMIM18, FAM234B, ZSCAN18, EFNB3, SCT, DPH7, TIPIN, UBE2E2, CRIP3, PNP, TMEM51, AOPEP, POC1A, PGGHG, PRSS38, RBM11, C1QL4, FAM222A, SLC16A2, AMPH, CTSW, ZAR1, RPL4, RAX, PATZ1, IP6K1, CD99L2, BPHL, ONECUT3, RFC3, TCEA2, AOC1, PARP10, LDB1, TADA2A, CIRBP, CASP7, UBXN10, SAMD10, SARS2, HMGN2, NRL, ARMC12, STAT1, HDC, TRUB1, ARIH2, FZD8, CDH4, GNB5, MXD3, SLC35B2, TRIM62, CCNDBP1, CBLN1, FAM184B, NSMCE1, TTC39A, RPS10, LHX1, NUP88, PISD, H4C11, PLCD1, ALDH18A1, RPL7A, NUDT16, CIBAR2, SLC35F3, CLDN23, RBM3, LRRC15, CCDC110, MCIDAS, HEXIM2, MGAT2, CFAP45, FBXO10, DUT, KCTD14, FLOT2, HMGB3, GPC1, KDM4B, DEAF1, WDR91, CCDC59, CFAP73, STOML1, WASHC1, RAB34, CADM3, CNTN6, PTTG1IP2, EPDR1, RHBDD2, ORAI2, FBXO9, ATPAF2, JPH2, IFI27, LARGE2, CHST8, ZBED5, TNIP2, FAM204A, TTLL6, CITED1, RWDD2A, NOC4L, PARD6B, VWA5B1, USP35, NIPSNAP2, TTC34, QPCTL, SURF1, CD40, NALF1, RPA2, LRRN4, ACSF3, PSMB10, C1QTNF3, GPR34, IHO1, RTL6, ANKRD54, SOX21, SLAMF9, RETREG2, RNF26, RBM15B, RGL3, SFXN2, NUDCD3, GPR150, KLHDC8B, CHODL, KLF11, PUF60, ZCCHC3, SOX1, SNRPB2, TSSK1B, SLC25A47, ST3GAL5, DNAAF1, RASSF6, GSX1, CRTAC1, KRT73, CDC42EP2, TRAM2, AACS, C1QTNF2, VMA22, SHISA2, GTF2F2, PLG, MYO15B, C2CD4C, TMEM43, KAT8, NHLRC1, CSTF1, SPCS1, COMMD5, RPS6KA1, P4HTM, PRPH, MATN4, REPS1, AXIN2, QTGAL, SRD5A3, FERMT1, CERCAM, SGCE, ANKRD34A, LHFPL4, MNT, FOXRED2, SPATA33, KIZ, MSRB2, ZC3H12D, SPC24, CDK18, NBEAL2, GPR135, DHDDS, NR0B1, GNA11, FAM181A, CETN3, CBX4, CYB5R3, BHLHE40, MAMDC2, GLIS1, MRPS18B, ADRA2A, SLC2A10, IRX3, LACTB, MFSD2B, IRF9, TIMP2, XYLT2, CCDC71, FKBPL, MRPL2, TXNDC5, ITGAE, HELQ, INSIG1, ITK, SAT2, TBC1D9, EFNB1, HNRNPA0, NIM1K, KNSTRN, SHB, BORCS7, TMIE, CIMAP1D, XPNPEP2, FBRSL1, ENTPD6, NECAB2, NFATC4, MST1R, ZSWIM1, AFG3L2, SPAG8, TAP1, TIGD3, SOX10, LYSET, CRHR2, RFX5, STAT4, ARHGEF38, SBSN, TTYH2, FNDC1, SBK3, IFIT3, CACNA1S, MEIG1, MOV10, HLCS, NMT1, FEZF1, TNFRSF1B, DKK3, INHBB, SOX15, STXBP2, HYAL3, DRC5, P3H4, XAF1, PRKAG2, QARS1, TRAF1, RIPPLY1, TNMD, SOX14, PSMB3, SLC8A3, MINPP1, PRR33, QNG1, SLC11A1, MSTN, ISG15, CCDC74A, TRMT1, TRIM25, FNDC10, OLFM2, CDH13, TCEAL1, IRX1, MAP3K11, PLLP, ACAN, USHBP1, OPTN, CNNM3, LGALS3BP, BSX, ISY1, IRF7, PCYOX1, ARHGAP9
Column: mmc4.xlsx-B_Down_genes-Supplementary_Table_S3_Differentially_expressed_genes_identified_by_mRNA-seq_in_Dnajc27-WT_versus_Dnajc27-KO_mice

Genes (508): VEZF1, SALL4, ZSCAN22, ETV5, KLF11, NR1H3, ANHX, MNT, ZNF69, TBX20, HSF4, ZBTB12, NFYB, ZNF502, HES2, EBF1, BCL11B, ZNF454, TFEC, E2F6, ZIC5, ZNF805, ZNF513, NFE2, ZNF320, HES6, IRF8, ZNF692, BCL6B, ZNF680, ATF1, TGIF2LX, NFIB, SP5, ZIC1, ZNF486, HINFP, MYC, ZNF605, NFAT5, FOXN2, OSR2, ZNF10, ZNF282, HIF1A, ZNF563, ZNF157, ZKSCAN5, ZNF441, PRDM1, SP8, ZFP57, ZNF345, PBX3, ZNF398, ZNF891, BATF3, HIC1, GTF3A, ZNF587, PRDM9, ZNF468, TFAP2A, ETV1, ZNF93, ZNF394, ZNF778, ASCL2, RUNX2, SOX10, ZNF44, ETV3, ZNF530, ZNF37A, TFE3, ZNF527, WT1, SP1, NR3C2, NPAS2, ZNF571, ZNF274, LHX8, NFKB2, GABPA, ELK1, PATZ1, DUXA, ZNF143, JUNB, ELF4, ZNF146, HEY2, ZBTB43, FOXO3, PTF1A, TBX18, TCF3, GATA1, ZNF322, ZNF574, ZNF567, ETS2, ZNF586, BCL11A, ZNF281, ZNF132, THAP1, RARA, ZNF12, NFIX, CREB5, ZNF554, FOSL2, ZNF141, E2F8, ZNF181, ZNF786, ZIC3, HOXD13, SNAI3, ZNF821, GLI1, REST, NFIC, RXRB, HAND2, TP63, ZNF41, CREM, MLXIPL, AR, IRF5, ZNF197, ATF3, ASCL1, SMAD4, JDP2, TFDP1, POU3F4, ZNF350, ZFP69B, ZBTB6, ZNF534, TGIF1, NFATC3, USF2, ZNF283, KLF3, ZNF765, MZF1, THAP12, STAT5A, JUND, ZNF311, FOXH1, NHLH1, DMRT1, ZNF76, MEIS3, TBX5, PLAG1, SOHLH2, ZFP14, ZNF182, ZNF224, NR2F2, TFAP2E, ZNF418, VDR, ZNF263, RORB, SP2, HES7, ZNF793, ATF2, KLF5, KLF17, BACH2, EOMES, FOXO4, ARNT2, KLF2, SOX9, INSM1, ZNF776, ZNF490, ZNF273, RFX1, E2F2, ZNF552, GCM2, ZNF331, FLII, ZNF662, TCF7L1, TBX6, FOXO6, ZNF260, EGR2, FOXC1, MTF1, E2F7, ZNF528, ZBTB14, POU3F2, BACH1, ZNF549, E2F1, ERG, SIX5, KLF13, NR2F1, FOXP1, NR1H4, NR3C1, ETS1, ZNF121, ELF1, LEF1, ZNF213, HIC2, FEZF1, SMAD3, ZNF479, FEV, CREB1, ELF3, E2F4, PAX6, ZSCAN31, ZNF300, ELK4, TBX4, ZNF222, ZNF611, FOSL1, ZNF652, ZNF417, ZNF695, ZIC2, SREBF2, SPDEF, ZNF100, ZNF543, NKX2-1, MYBL2, MAZ, ZNF496, ZSCAN5C, ZNF3, GLI2, ATOH1, PAX1, IRF4, ZNF23, ZNF799, OLIG2, MAFG, RUNX3, MAFF, ZEB1, FIGLA, ZIM3, ZFX, NR6A1, NKX2-8, GCM1, CTCF, ZBTB33, ZNF85, ZFP82, ZNF749, SP3, TBX15, HES5, ZNF180, TCF7L2, ZNF485, POU6F1, E2F3, HES1, GMEB1, HNF4G, MBD2, ZNF860, KLF14, PRDM6, JUN, ZNF667, ZSCAN16, ZNF254, TCFL5, BHLHE41, ZNF774, BCL6, ELF5, ZNF202, TFAP2B, GLI3, ZNF610, PPARD, ZNF681, RUNX1, ZFP64, PAX5, MXI1, ZNF140, ETV2, IRX1, TP53, POU3F1, ZNF708, ZNF764, ZNF304, ZNF329, MITF, ZNF548, ZNF792, ZNF135, TBX3, NR5A1, ZNF550, KLF15, TBX2, ZNF124, NR5A2, ZNF875, POU1F1, TBR1, ZNF28, ZNF8, RELA, CLOCK, KLF6, ZNF730, ZSCAN29, KLF7, SMAD2, MAX, MYB, ZNF626, KLF16, ZNF114, KLF10, CREB3L4, ESRRA, ZNF18, NFKB1, KLF1, ZBTB48, NFATC2, MLX, RFX3, MESP1, SNAI2, TGIF2LY, ZNF266, ZNF415, ZSCAN30, MAFB, TBXT, ZNF711, ZNF90, SP9, RORA, LCORL, CREB3, PKNOX1, ATF6B, ZNF596, ZNF483, MGA, EGR1, ZNF701, KLF12, FLI1, ZNF335, ZNF148, TCF12, HEY1, ZNF740, IKZF1, ETV4, DUX4, ZNF436, NR1D1, ZNF430, SP4, ESR2, PAX7, ZNF880, ZNF30, TP73, ZNF736, ETV6, TFAP2C, NFE2L2, ZNF816, TGIF2, ZSCAN5A, TF, CBFB, HNF4A, CTCFL, ZNF212, GATA3, MYOD1, ZNF768, ZNF16, ARNT, ZNF484, NFATC1, BMAL1, RBAK, NRF1, ZNF780A, ZNF264, KLF4, ZNF449, PMP22, ZNF444, XBP1, ZNF787, EHF, ESR1, ZNF324, PBX1, ZNF250, ZNF71, ZNF669, IRF3, ZNF460, RFX5, NR2C2, ZNF566, ZBTB7A, ELF2, TBX21, RXRA, ZBTB37, ZNF501, TBX1, FOSB, ZNF189, PKNOX2, ZNF684, ZNF519, LYL1, ZIC4, ZNF675, ZNF707, ZNF594, NR2E1, ZBTB17, ESRRG, EGR4, ZNF677, ZNF597, ZNF529, SNAI1, ZNF382, ZFP69, ZNF467, TFEB, ZNF737, ZNF791, MAFK, GLIS1, FOXO1, KLF9, ZNF341, USF1, RFX2, BHLHE40, NFATC4, ZNF257, ZNF582, ZNF84, ATF6, ESRRB, MYCN, ZNF19, ZNF682, ZNF267, CREB3L1, PPARG, TCF4, ZNF383, ZNF75D, PRDM4, MEIS2, NR2F6, HSF1, ZNF343, ZNF569, ZNF770, RARG, ZNF783, ZNF101, ZNF432, HOXA13, ZNF823, RELB, ZIM2, ZSCAN4, HSF2, STAT3
Column: mmc5.xlsx-binding_in_Enh_region-Supplementary_Table_S4_Prediction_of_transcription_factor_binding_in_the_Enh_region

Paper: PMC12809756
